Paper: PMC3215664
Gene lists read by software from the paper's tables and supplementary files (Rummagene). Names were converted to human gene symbols, whatever the organism studied; row order is not kept.

Column: 1465-9921-12-138.nxml--Cytokine
Caption: of the concentration of eosinophil-derived neurotoxin (EDN) in the supernatant. At a concentration of **1**  Production of cytokines and chemokines by eosinophils stimulated with CXCR3 ligandsIL-1raIL-1βIL-2IL-4IL-5IL-6IL-7IL-8IL-9IL-10IL-12(p70)IL-13IL-15IL-17EotaxinFGFG-CSFGM-CSFIFN-γMCP-1MIP-1αMIP-1βPDGFRANTESTNF-αVEGF
Genes (14): IL9, IL1RN, IL13, IL10, IL15, CCL2, CCL5, IL5, VEGFA, IL2, IL6, IL4, IL17A, IL7
